Paper: PMC8439024 (part 1 of 4)
Source: Rummagene, which extracts columns of genes from supplementary tables. Genes are given as human symbols even where the study used another organism, and not in the table's order.

Column: 12863_2021_992_MOESM3_ESM.xlsx-Additional_file_3_LEC_DE-Unnamed_1
Caption: that perturbation using negative control A and B caused the deregulation of 744 (up: 4**3**)  Additional file 3. Differential expressed genes of negative control ASOs (A and B) against untransfected reference control in BECs
Genes (659): ABI3BP, MTHFR, PRMT1, ADAMTS4, GLUL, RBM3, LETMD1, AK5, H4C2, NCOR2, PPAT, ASAP1, H2AC8, PDE5A, PSME1, FNDC4, KIAA2013, NBEAL1, PFN2, MAP1LC3A, SEMA3G, ZC3H6, CIRBP, SLC48A1, ICA1, AGPAT2, PDE2A, H2AC18, IRS1, TUBA4A, CD68, PRDX4, ARL6IP1, ZNG1E, ARF1, H2BC18, PSMD12, ZNF841, GOLGB1, CDC20, ACE, SLC16A3, ALDH2, MIMS2, NOC2L, BCAM, LAMC2, H2AX, PTRH2, PHF11, HSPE1-MOB4, LIMS2, MAP3K5, NAV1, H2BC5, CDC42EP5, TNS3, TSPYL2, C4orf46, GRAMD4, TNFRSF10A, UTP3, C1orf21, GLRB, KIT, TLR4, IMPA2, CENPO, ENDOD1, AMMECR1, BTG2, SRPX, MSMP, LRP8, TUBB4B, ZBTB20, MGP, ILF2, RAP2B, PAQR8, AKR1C1, EPB41L1, GYPC, AHNAK, NUDC, ABCC3, TUBB2A, PDGFA, FAM76A, PSMB8, RCN3, MMP1, HIPK2, IL15RA, PSG4, ARSD, SLC41A3, PCMTD1, RNASEK, SCFD2, KRT81, TMPO, HMMR, ZC3H10, HS1BP3, TFB2M, CPT1C, PGBD3, FHIP2B, FBXO25, SYNE2, EPHX1, SESTD1, NDRG4, FAM124B, CFAP298, SOX4, VKORC1L1, TPX2, NCF2, RPL24, ACADS, DCXR, MYO18A, BPGM, ENO1, ZFHX4, NQO1, PLD2, MLEC, NUS1, TNFRSF1B, FHL1, HYPK, ODC1, HEPH, PDCD4, SLC2A1, GMPR, TCEA3, PSMG1, ZCCHC14, LDAF1, RNF5, EPB41L4A, CSRP2, PROS1, PHTF1, PABIR2, MRPL10, ABCB7, FEM1A, GAB2, LRIG3, MRPL18, MCAM, LOXL1, NEIL1, UFL1, NAV2, PFAS, MYZAP, SMC2, CNR1, DNAJB5, SMTN, KTI12, PWP2, MGAT4B, SCN1B, SQSTM1, SEPTIN10, SRC, NDUFAF4, HSP90AA1, RAD51, CYCS, HEBP1, MMP14, BRIX1, KIAA0930, NOC4L, MKNK2, KTN1, LPP, DNMT3A, HIF3A, CABLES1, EPSTI1, FAM167A, NUDT16L1, TRIM56, GJA4, MXD4, DNAJC9, FADS3, FCGRT, CPLANE1, LDLR, SAT1, SLC43A2, ITGA11, NOP16, OSTM1, TRPT1, BUB1B, SLC7A5, YPEL3, PDLIM3, CD99L2, IFT52, ITGB4, PAQR4, CCNA2, RHOBTB1, C1QTNF5, FBXO44, PXDC1, GSTCD, BBC3, APPL2, GCOM1, CCDC34, CCDC85C, GSTM1, PIGW, H3C4, SGO1, SLC43A3, NRARP, SERPINE1, TIMCC, TRIM22, LRP5, RNF213, ZMAT3, BEX1, ABCC1, BRWD1, TECPR1, CHST2, NALCN, BCAS3, EIF2S1, ERVK3-1, CALCOCO1, MPDU1, TKT, POLR1G, LRRC1, MIS18A, PDF, DCTPP1, RPUSD2, KCNN4, AURKB, ADCYAP1, HS2ST1, TNFRSF11B, RGS7, ARMC6, CD99, GRINA, TIMP2, NFKBIL1, SMOX, EPAS1, SLCO2A1, MRTO4, PRXL2A, SDF2L1, DHRS3, NLGN2, PSMB9, YPEL5, ZNF862, RRS1, MAP3K2, IL17RC, HIP1, NOL11, FRY, ZDHHC16, SELENON, SLC6A6, LYRM9, CRYL1, ANAPC15, AURKA, GINS1, KRT80, PAGR1, CTSD, RPL37A, SRSF2, ASS1, PABPC1, RNF24, TUBA1C, EFNB2, CDCA3, EIF2B3, MAN2B1, SLC1A5, DDIT4, OCIAD2, FKBP5, H2AC13, COL4A5, SESN1, MCM10, H3C11, BCHE, TFRC, COL4A1, MEGF6, SMAGP, S100A2, THOP1, KPTN, PTPRM, GAB3, CCDC68, KIF18A, ICAM1, COL5A2, POLR1D, PLCD3, ZKSCAN1, SFRP1, FN3K, ATG101, SNED1, SNCA, SERPINH1, HSP90B1, UBASH3B, SEPHS2, NIPSNAP1, ADAMTS1, FTL, VSIR, RIOK1, WDR77, PLK3, RESF1, KDM7A, CLIP4, COG5, FEZ1, ABHD4, PLXNB1, ADAMTSL4, CD9, DDX60L, PTPRS, GSTM3, MTA1, H4C8, CCNA1, IQCK, LOX, ARG2, SEC14L1, LGALS3, RPL12, TNNT1, RCBTB1, IGF2R, PPARG, ZFHX3, LIMCH1, PLD1, HACD2, SEC24B, H3C6, ESX1, MICOS10, KLHL4, POLR1C, CEBPD, PXK, CREBRF, RRP15, GDF15, COL4A2, NARS2, NCBP2AS2, THSD4, HTRA1, GJA1, MTSS1, DRG1, SERPINE2, SRM, FHL3, SPATA20, TK1, MAMDC2, MYOF, ANXA2, TAGLN, PDXP, THBS1, CCDC92, INHBA, UBE2L6, ADAMTS18, MAOA, GOLT1B, SIK2, HSPG2, EMCN, CCBE1, METTL1, TUBA1B, TP53INP1, HYAL1, H2BC3, H2AC12, TMED2, DUSP3, FANCB, GRB14, MIF4GD, MARCHF1, MLLT11, MRPS12, PRSS23, GOLGA8B, SHFL, DOLK, TUBB3, CASTOR1, MRPL50, VPS13D, ZNF592, H2AC4, EXOC4, ABLIM3, RND3, NFKBIA, APLN, GSN, TK2, COL18A1, PLSCR4, TSC22D3, FKBP4, WDR4, PSME3, TMT1A, SENP7, OGFOD1, DHCR24, EBNA1BP2, PHB1, ITPK1, CENPW, IFI35, ZNF521, IGFBP5, IFIT3, TIPE3, PDLIM1, STX17, H1-1, DHCR7, OIP5, NSUN2, UBB, ZNF197, DSCC1, CLIC1, PLA2R1, VPS13C, CDC6, SLC24A1, DDX39A, MGARP, TIMM10, DHX15, ZNF48, ZWILCH, NOLC1, G6PD, TMEM135, RALGAPA2, RFNG, TPM2, VEPH1, CD302, DBNDD2, SNRNP25, IPO4, PAPPA, HSBP1L1, DSTN, MRPL4, SOCS3, PNRC1, TIMM8A, TNFAIP2, SLC44A1, CDC25A, FTH1, VPS9D1, CSTF3, RNASEH2A, PLAUR, CEP128, KCNMA1, RPS27, TCN2, BLTP1, RRP9, NSUN5, GRPEL2, PRPS1, SLC40A1, NANS, TPM3, ESM1, NOL12, AKR1C2, KALRN, LRATD1, VPS13A, PDK4, GAA, BAMBI, FKBP11, RUVBL1, LRRC59, PLCG1, KIF13A, ADK, SEMA6C, UBIAD1, HEXD, PCDH10, CCND1, NCOA3, EPS15, FGF5, TAF13, PIK3C2A, RPL37, PSAP, KLHL24, TNFRSF14, MTA3, CPNE7, DTYMK, H6PD, MBD5, HSPH1, ANKRD46, MICA, NSMF, TJP2, IER2, TBC1D8, MICOS10-NBL1, INO80B, H2BC14, ESAM, PARP14, NOSIP, TFPI2, TANC1, SLC38A2, NCOA6, EMC6, EXOSC3, NOL6, H3C10, PLXND1, RNASE1, KIF20A, GGT5, RPS6KA2, SULF2, NUCKS1, TP53RK, PCDH9, ADRA1B, VPS33B, TGFBI, CPA4, MEF2A, LAMA5, ITGA10, EXOC3L1, DBF4B, ATP9A, CD320, LRMDA, PLK1, SLC35E3, LRR1, POLR3K, MEIS2, NUDT14, PPP1R3C, MIGA1, IGF2BP3, TTC8, AOX1, PGGHG, MMRN1, ADIRF, FN1, RHBDF1, IQGAP3, FBN1, IFITM10, NME2, AHSA1, DEPP1, KCTD12, HYOU1, ZNF358, MT1F, PTCHD4, MAF, HBEGF, FOXN3, HOXA6, CHST15, BCL2L12, UTP18, EMP3, SPNS2, AKAP12, PRPF39, PPP1R3B, TSC2, BBS2, NME1, PHF1, HLA-B, LMBRD1, MKLN1, HMGCL, NECAB3, ERCC6, MCM2, UBE2K, YRDC, HSPE1, ZNF770, H1-0, STAT6, HDAC5, PI16, SMAP2, AKR1C3, CPQ

Column: 12863_2021_992_MOESM3_ESM.xlsx-Additional_file_3_LEC_DE-Unnamed_8
Genes (683): SLC7A11, RGS7, GPCPD1, LRATD1, TOMM5, SAT1, ARG2, PDE5A, PARP10, ARL6IP1, SRC, AURKA, MAML2, ABI3BP, TBC1D8, ITGA6, METTL1, MEGF6, CLK1, PRC1, LETMD1, HSPG2, GAA, PIDD1, H4C8, IFITM10, SKA1, ATXN2, MKLN1, UBASH3B, SGO1, VEPH1, AHNAK, HAT1, VPS13A, CYCS, PSME1, RRS1, FHL1, KIF4A, PSMG1, TSLIG3A, ORAI3, EXOSC6, AKR1C1, UBE2C, MRPL27, PSG4, SLC12A7, WDR4, PTPRS, NCBP2AS2, MTHFR, VWF, SEPTIN10, TUBB4B, NME1, APOBEC3F, GSTM3, MRTO4, TEP1, HYAL1, MMRN1, GJA4, KCTD12, PTPRM, PPP1R3B, VRK1, CD302, MRPS12, DNAJC9, CASP1, NR2C1, CABLES1, ABCC1, ZCCHC14, ZKSCAN1, DNAAF10, HMGA2, PAQR8, TM4SF1, NIPSNAP1, H1-5, AKR1C3, SERPINH1, FHL3, FKBP1C, HLA-B, TIPE3, ACE, PLOD2, TNS2, H6PD, PHTF1, PTCHD4, HS1BP3, FKBP5, DEPDC1B, CFAP54, ERLIN1, ERV3-1, DHX15, TUBA1C, TIMM50, POLR3K, SEMA3G, KHDRBS3, KPNA2, TSC22D3, KIF20A, RCBTB1, OIP5, IGFBP5, PROS1, ENDOD1, COMMD1, SLC16A3, PLAUR, RALGAPA2, DCTPP1, H3C4, EBNA1BP2, PARP14, CMSS1, PRELID3A, H2AC25, SEC14L1, TJP2, HSP90AA1, SESN1, LMAN2, MYO18A, SHFL, SPATA20, CUL4B, HIF3A, ZNF816, PLA2R1, BARD1, LTBP3, GGT5, SLC44A2, RAP2B, PPP1R13L, PAPPA, IER2, H2AC6, SKA2, HEXD, GRB14, SENP7, PLXNB1, HSP90B1, LRRC59, CCDC85C, MRPL14, LRIG3, NTMT1, RUVBL2, FAM76A, ANAPC15, TANC1, ARPIN, VPS29, ABHD4, AAGAB, TRMT61A, H2AZ1, ZNF609, MKNK2, HSPE1, MARCHF1, ADIRF, ABCB7, MICOS10, ZNF337, NDRG4, H4C3, FN3K, INHBA, FEZ1, H2AX, AKR1C2, UBIAD1, RAD51, AIFM1, THBS1, TMT1A, NAV1, NCOA6, TUBB3, ZNF48, ZNF358, ZWILCH, AURKB, GABRE, SQSTM1, SMOX, ACAD11, AGPAT2, CREBRF, SEC61G, BCL2L12, MAPK8IP3, SERPINE1, DDIT4, HMMR, SLC43A3, ICAM1, SELENON, ANKRD55, CXCL12, PLK3, DBF4B, CSRP2, GIGYF1, BRWD1, CDKN3, CDK1, CTSF, IMPA2, NUCKS1, SEMA6C, GSN, HEPH, TRIM22, EEF2, ZNF841, CDC42EP5, CPT1C, GLRB, S100A2, BIRC5, TPM3, ABCC3, VPS13C, GMPPA, ARHGEF28, SIK2, NOP16, SLC41A3, PSMB8, TRIB1, EMC6, H2BC18, COL4A1, PDCD4, ADAMTS4, BCAM, PLSCR4, H1-1, SMAGP, KIF13A, BCL6, NRAS, RUVBL1, PITRM1, SLC7A5, ZNF91, EFNB2, IGF2R, LPIN2, CPLANE1, FN1, RRP15, NLGN2, PLXNB3, HEBP1, PTBP2, KLF5, NISCH, TNFAIP2, SKIL, ATG7, VPS13D, CCDC34, SRM, H2BC11, CCNA2, DCHS1, TPM2, PSMD13, ANKRA2, ZFP90, SNX14, RPL37, CEP95, LOX, TSC2, UTP3, UBXN6, FTL, H1-0, KIAA2013, BBC3, MRPL18, TNS3, CEP55, H3C15, ASAH1, TNFRSF1B, BUB1B, HSBP1L1, SLC38A2, IGF2BP3, ASS1, BTBD19, NYNRIN, GJC2, TGFBI, NOTCH4, NCOA3, IFI16, MLEC, TRMT6, SLCO2A1, H2AC11, TP53I11, IFIT3, HYPK, EPAS1, UMAD1, CD9, NRP1, NUAK1, SYNPO, MIS18A, SLC2A1, NPIPB5, TPX2, SERTAD1, FAAP100, PDE2A, HES1, MYEOV, PIK3C2A, PGGHG, UBB, MAP1LC3A, BCCIP, CASTOR1, ASAP1, SPC25, CLK4, MGARP, ADAMTS1, BDH2, NR2F2, FILIP1L, MRPL10, GRAMD4, ADAMTSL4, CHST2, MRPL4, ITGB4, LRP8, MGP, CCDC159, DSCC1, NUDT14, SAPCD2, HOXA6, BTG2, IGFBP6, GARRE1, SYNE2, NAV2, ESM1, KANK3, TAP1, CD38, STAT6, NCEH1, DENND11, ANGPT2, CDCA3, ERCC6, JUN, ZC3H6, TIMM10, PLD2, MIMS2, MAOA, TCN2, MEF2A, APPL2, CDC6, KLHL24, TMEM158, ESX1, INO80B, RHBDF1, ENO1, ARPIN-AP3S2, CENPF, TAGLN, CD81, LAMA5, ZFYVE1, LDAF1, SLC12A4, ITGA10, MMP1, FLNB, KCNN4, SPRY1, MRAS, PDLIM3, PABIR2, FAM167B, SNRPF, ITPR3, SEPHS2, ZNF197, HOXA2, DUSP10, NOL6, CCNYL1, GSTM1, TSPYL2, CFAP298-TCP10L, LOXL1, BLTP1, H2AC13, FBN1, ZWINT, MRNIP, MTSS1, SMC2, COLEC12, PCMTD1, RHOBTB1, PDGFA, KRT80, GJA1, FARS2, ZFHX4, NARS2, MMP14, CPA4, CTSD, KPTN, ZBTB20, KIF11, TFRC, PTPDC1, FGF5, CENPW, PRMT1, TKT, PARPBP, SNRNP25, AMMECR1, TMPO, HBEGF, MXD4, ADCYAP1, ACBD4, NECAB3, PDLIM1, EPSTI1, CCNB1, PHB1, MSMP, CCND1, PSMD12, FOXO3, RND3, ANKRD46, DIAPH3, BEX1, SGSM2, MEIS2, JDP2, SHANK3, TMEM135, PHC1, TNFRSF14, TFPI2, NEIL1, PDGFB, PAQR4, YPEL5, ADAMTS18, CENPS, NUS1, SRSF2, PLCG1, SMAP2, TK2, EMP3, PNRC1, ILF2, HACD2, HS2ST1, PLCD3, C1RL, DNMT3A, HYOU1, GYPC, DNMBP, POP5, DHRS7, ARSD, C1QTNF5, P3H1, HMGB3, SLIRP, H2BC13, SDC4, PTRH2, SLFN5, NAB1, PCDH10, IRF1, PDK4, SEC24B, RFNG, CRYL1, HMGCL, MAF, SFRP1, ZFHX3, TAF13, ICA1, TNNT1, PRXL2A, HIPK2, MCAM, DHRS3, EIF2B3, NME1-NME2, COL4A2, RPL24, FRY, ADK, QSOX1, PDXP, ATOH8, MIB2, DUSP3, CALM1, IPO4, DHCR24, ZNF592, IRS1, NQO1, PCDH9, UTY, MPDU1, PRDX4, POMP, U2AF1, SMYD3, ZFYVE16, TRIM56, STX17, MLLT11, NOSIP, TUBA1B, RNASEH2A, PABPC1, YPEL3, GDF15, GRINA, MANBA, SOX4, SULF2, ZNF862, SERPINE2, CCM2L, CFAP298, MTFR2, LAMC2, ERN1, KAT2A, FTH1, TK1, PYROXD2, KLHL21, PSMB9, MED27, PXDC1, HDAC5, AHNAK2, IL17RC, MAMDC2, EXTL2, CDC20, PSAP, UBE2L6, DEPP1, HEY1, FAT1, LRRC1, ARF1, PLPP3, TMEM25, BOLA2B, G0S2, CHD2, SDF2L1, EZH1, NCF2, TCEA3, DTYMK, PLK1, RIC1, ODC1, SPNS2, PLXND1, CPNE7, NFKBIA, NUDT16L1, KDM7A, H2AC7, MICU3, CACNB1, IFI35, G6PD, EPB41L1, PLCD1, IQGAP3, TP53INP1, FBXO25, RCN3, PRPS1, DCXR, MT1F, COX20, LIMS2, CLIC1, PIGM, PHF1, ADRA1B, CCNA1, NSMF, POLR2F, DDX60L, BCHE, TUBA4A, CD320, DPM3, H2BC26, CNR1, MTHFS, H2BC5, MCM2, UBA5, NRGN, SLC25A32, IBTK, PSMD11, H1-10, TMED2, FBXO44, HSPH1, MCM10, FHIP2B, NUDC, GBP3, GREB1L, EPS15, MT1A, GOLGA8B, FADS3, TNFRSF10A, RNASE1, SCN1B, DNAJC4, ADA, FAM167A, FBXL20, DUSP5, BBS2, TCP11L2, FKBP11, FJX1, GAB2, SMTN, SLC26A11, MYOF, HSPE1-MOB4

Column: 12863_2021_992_MOESM3_ESM.xlsx-Additional_file_3_LEC_DE-Unnamed_9
Genes (714): TNFAIP2, HYOU1, PLPP3, NR2C1, MGARP, IFI35, H2AC11, MPDU1, MICOS10-NBL1, PNRC1, IRS1, MRPL27, CD38, PDK4, PLCD3, SPRY1, BBC3, SHANK3, MXD4, PRDX4, PSAP, ESM1, UTP3, DHCR24, ERN1, VPS13A, FHIP2B, COL4A2, FARS2, NARS2, FEZ1, AKR1C3, PHF1, SEMA3G, NDRG4, PPP1R3B, IRF1, HYPK, H4C14, UHRF1, VPS13D, ZWINT, ZNF841, RRP15, UBASH3B, NRGN, ARPIN-AP3S2, CSRP2, AKR1C1, COMMD1, MIMS2, MYEOV, ZNF91, PSMD12, PLK1, TP53INP1, IQGAP3, DUSP3, KIF11, SDF2L1, CDCA3, IER2, ITGA10, PRICKLE4, PDLIM3, MAML2, PRELID3A, MED27, PSG4, LDAF1, COX20, IPO4, DNAJC4, GABRE, CPT1C, ADAMTSL4, HDAC5, GYPC, FBXO44, HIF3A, SELENON, GJC2, SLC2A1, CXCL12, ITGA6, CD320, ATG7, TNFRSF1B, GSTM3, ERCC6, NCBP2AS2, S100A2, FADS3, FTL, KLHL21, YPEL5, APPL2, LRRC1, ICA1, SMTN, PIK3C2A, MRPL4, SAT1, PRXL2A, H2BC26, RUVBL1, NCEH1, ZNF337, RIC1, NCOA3, QSOX1, POP5, BOLA2B, SNRPF, JUN, H3C15, RAD51, HAT1, H2AC15, PTPRM, HEXD, GPCPD1, MYOF, H2AX, GARRE1, H3C10, NAV1, FTH1, EEF2, ARSD, CASP1, SIK2, IGFBP6, FBXL20, TSPYL2, TEP1, H2BC14, SLC7A5, TMPO, TCN2, H1-5, SULF2, TSLIG3A, PSMB3, ZFYVE1, P3H1, TCP11L2, MCM2, ABHD4, KIF4A, PRC1, SMC2, DTYMK, TKT, TMT1A, FBXO25, UBXN6, FHL3, ODC1, DENND11, H4C13, IGF2R, RHBDF1, LRIG3, SCN1B, KCNN4, VEPH1, ZNF592, RNASE1, SEPTIN10, PHTF1, CENPW, GJA1, SPATA20, SERPINH1, ASAH1, RRS1, HSP90B1, NTMT1, IBTK, PXDC1, EXOSC6, H2BC18, MAF, PABIR2, TAGLN, SEMA6C, MGP, PCMTD1, PAQR8, TRIB1, C1QTNF5, PAQR4, TMEM135, OIP5, PLOD2, TPM2, ZNF862, SMYD3, SAPCD2, SYNE2, EXTL2, PTPDC1, ILF2, NAV2, TPX2, INO80B, SFRP1, TJP2, DUSP10, ERV3-1, PARP14, ENDOD1, IFI16, FILIP1L, SERPINE2, ADAMTS18, PLK3, DEPDC1B, UBE2C, CEP55, UBA5, YPEL3, SPC25, TPM3, H1-1, TFRC, PPP1R13L, ATXN2, MCM10, SMAGP, H4C6, GRAMD4, METTL1, H2AC19, SNX14, ARF1, SEC24B, MMP1, INHBA, H4C8, FAAP100, FAT1, SLIRP, LRRC59, NUDC, IGF2BP3, NFKBIA, PCDH10, H2BC13, H4C5, ACE, AURKA, ANKRD46, ZKSCAN1, EMC6, BLTP1, PLD2, FAM76A, CABLES1, BIRC5, SLC12A4, BCHE, H4C4, SLC26A11, JDP2, DIAPH3, AKR1C2, TIMM50, GSTM1, SKIL, C1RL, HSPH1, DHRS3, MAMDC2, PARP10, H4C1, PDGFA, MSMP, BCAM, PSME1, ENO1, TUBB3, TIPE3, MEGF6, ARG2, KIF20A, KANK3, ZNF358, ADAMTS1, ADAMTS4, H2BC17, SERPINE1, H2AC6, ZNF816, HEBP1, TOMM5, COLEC12, PDXP, TUBA1B, BCL2L12, NUCKS1, H2AC8, NISCH, PDCD4, FN3K, HSPG2, ERLIN1, CCNYL1, G6PD, CYCS, SLFN5, HEY1, FLNB, NOTCH4, H2AC25, HS2ST1, PHC1, LMAN2, FAM167A, NR2F2, H2AC4, MEF2A, TNS3, GRINA, EPB41L1, FAM167B, EBNA1BP2, ACAD11, ZBTB20, SLCO2A1, CFAP54, ITGB4, ITPR3, CPLANE1, KHDRBS3, APOBEC3F, SMAP2, ZNF117, NOL12, MRPL10, FRY, COL4A1, MICU3, BRWD1, WDR4, GSN, GAA, BTBD19, CLIC1, DNAJC9, H2AC14, H2AC12, SRSF2, KAT2A, ABCC3, CPNE7, MT1F, RFNG, HEPH, H1-0, HMGB3, NUS1, PLSCR4, H2BC3, LPIN2, MARCHF1, ESX1, LTBP3, IFIT3, NCOA6, KDM7A, ARL6IP1, NRAS, HMMR, DCHS1, NOL6, H3C1, NCF2, SEC14L1, CMSS1, MMRN1, FHL1, SOX4, NPIPB5, LOXL1, EIF2B3, H2BC11, BBS2, CDC6, ADIRF, HYAL1, NRP1, RAP2B, TNNT1, MLEC, SLC38A2, MAOA, MTHFR, NME1, DNMBP, SEPHS2, AURKB, ICAM1, BTG2, CACNB1, SLC43A3, LAMA5, GJA4, ANKRD55, SERTAD1, PLCD1, PLXNB3, CCDC85C, POLR2F, CREBRF, CALM1, CCND1, FGF5, BUB1B, MANBA, PDE2A, NECAB3, AAGAB, DBF4B, PYROXD2, TRIM22, PRMT1, EPAS1, CCDC159, DPM3, CCNB1, MIS18A, GMPPA, CENPF, TBC1D8, TMEM158, ADRA1B, MLLT11, ANAPC15, HS1BP3, HLA-B, NUAK1, DUSP5, ZNF197, HSBP1L1, CDK1, SKA1, UTY, ASS1, RUVBL2, AHNAK, MICOS10, MRTO4, H3C3, TAF13, KLF5, ZFP90, PLXND1, ADK, PGBD3, H3C4, CCM2L, TRMT61A, DDX60L, CLK4, MKLN1, RPL37, RGS7, CCNA1, CRYL1, IMPA2, H4C9, SLC12A7, VWF, TRIM56, H3C6, TK2, SLC35E2B, PSMD11, TP53I11, H4C2, TSC2, MCAM, AHNAK2, KIAA2013, HOXA2, MRPS12, MRPL14, EMP3, ADCYAP1, PARPBP, NSMF, PLAUR, LETMD1, CUL4B, CDKN3, HES1, RCBTB1, FJX1, ZFYVE16, U2AF1, THBS1, VRK1, NAB1, RPL24, IGFBP5, GDF15, ABCC1, LRP8, SQSTM1, CTSD, DNAAF10, KPNA2, FOXO3, AIFM1, TK1, PDE5A, UMAD1, LAMC2, TGFBI, PDLIM1, NOSIP, DSCC1, BARD1, MTSS1, PDGFB, ZFHX3, RND3, H2AC18, H2AC13, ARHGEF28, BCCIP, DCXR, RNASEH2A, H2AC7, SENP7, PHB1, SYNPO, LOX, EFNB2, PSMB9, RALGAPA2, DHRS7, NEIL1, GGT5, PCDH9, KRT80, AGPAT2, GAB2, STX17, MMP14, FKBP1C, PSMD13, IFITM10, ASAP1, H3C7, CNR1, UBB, H4C3, KIF13A, PLXNB1, CD9, DHX15, NUDT16L1, SLC25A32, PIDD1, KPTN, H1-10, TAP1, MTHFS, HSPE1, PITRM1, RHOBTB1, TCEA3, GIGYF1, H6PD, HMGCL, SRC, H2BC5, ZCCHC14, MRAS, CDC42EP5, NQO1, NIPSNAP1, CTSF, H2AC16, SLC7A11, MAP1LC3A, CD302, HMGA2, TIMM10, SDC4, CPA4, ORAI3, IL17RC, FBN1, MAPK8IP3, MRPL18, BDH2, CD81, SLC41A3, PTBP2, POLR3K, PIGM, MYO18A, GOLGA8B, SNRNP25, TRMT6, DDIT4, AMMECR1, HSPE1-MOB4, GBP3, SESN1, PAPPA, CFAP298, ZNF609, EPSTI1, SKA2, HACD2, UBE2L6, MT1A, CCDC34, PGGHG, PLCG1, PSMG1, LRATD1, GLRB, FKBP11, CCNA2, RCN3, NLGN2, SEC61G, TUBA4A, MKNK2, PLA2R1, EZH1, ABI3BP, PRPS1, VPS13C, H3C11, TFPI2, SHFL, EPS15, TNFRSF10A, CHST2, VPS29, SMOX, MIB2, GRB14, ATOH8, STAT6, ZWILCH, MEIS2, PTRH2, SGSM2, LIMS2, HOXA6, SGO1, HIPK2, SLC16A3, ZNF48, BCL6, SRM, TMEM25, NME2, PSMB8, SLC44A2, PABPC1, GREB1L, ABCB7, TNS2, TANC1, TUBA1C, TMED2, PROS1, FN1, HBEGF, ACBD4, TUBB4B, ADA, KLHL24, CEP95, ANGPT2, RBM8A, UBIAD1, G0S2, TSC22D3, NOP16, CHD2, DEPP1, KCTD12, DNMT3A, NUDT14, ANKRA2, H2AZ1, PTCHD4, NYNRIN, CASTOR1, DCTPP1, FKBP5, MTFR2, PTPRS, HSP90AA1, BEX1, SPNS2, POMP, ZFHX4, ZC3H6, TM4SF1, MRNIP, CDC20, TNFRSF14, CLK1
